Gene lists read by software from the paper's tables and supplementary files (Rummagene). Names were converted to human gene symbols, whatever the organism studied; row order is not kept.

Genes (70): A2M ACTB AGR2 AHNAK AKR1B10 ALB ANXA1 ANXA2 ANXA4 ANXA5 APOA1 ARF1 ATP5F1A ATP5F1B CD63 CFL2 CIRBP CKM CSN1S1 EIF4A2 ENO1 ENO3 EPPK1 FCGBP FGB GAPDH GPI GSN H2BC21 HBA1 HBB HNRNPAB HNRNPH1 HNRNPK HSP90B1 ILF2 KRT1 KRT10 KRT14 KRT2 KRT5 KRT8 KRT9 LMAN1 LMNA MBL2 MDH1 MPO MVP NDUFC2 PPIA PRDX1 PRDX3 PVALB RPL7 RPS5 RPSA SELENBP1 SLC25A6 TALDO1 TCN1 TGM1 TGM5 TPI1 TUBA1A TUBA1B TXNRD3 UPK1A UPK1B YWHAZ
Column: Data_Sheet_1.XLSX-Terrestrialized_Gill_Mucus-Unnamed_0
Caption: Click here for additional data file

Paper: PMC5994560
